Gene lists read by software from the paper's tables and supplementary files (Rummagene). Names were converted to human gene symbols, whatever the organism studied; row order is not kept.

Genes (362): ABCA13, ACKR2, ACTC1, ACTN2, ADARB2, ADD2, ADGRL3, ADH7, AFF2, AKR1C1, ALDH1A1, ALDH3A1, ANGPTL4, ANKRD1, AP3B2, APCDD1L, ARHGEF26, ARNT2, ARPP21, ASB2, ASPHD1, B4GALNT1, BEND4, BEX2, BHMT, BTNL9, C1QTNF7, C1orf115, C4orf51, CA2, CACNA1B, CACNA2D1, CALB1, CAPN3, CASP5, CBS, CCDC158, CCDC169, CCDC190, CCN5, CD1A, CD1E, CD209, CDH20, CDH3, CDKL2, CDSN, CGREF1, CHRNB4, CHST2, CLDN10, CLGN, CLIC3, CLXN, CMKLR2, CNGB1, CNNM1, CNR1, CNTNAP2, COCH, COL17A1, COL21A1, COL5A1, COLEC10, COLEC11, COLEC12, CORO6, CPA4, CSMD1, CTAGE6, CTTNBP2, CXXC4, CYB5R1, CYP46A1, CYP8B1, DAPL1, DBH, DBNDD1, DCDC1, DHCR7, DMRT2, DOC2A, DSCC1, DYNC1I1, EBF2, EFHC2, ELAVL2, ELOVL2, EMID1, ENPP5, EPCAM, EPGN, EPHA7, EPHX3, ERAP2, ERC2, ETNK2, FBXO15, FGF12, FGFR4, FITM1, FOXA1, FREM2, FSIP2, FXYD1, GARIN5A, GATA3, GBP1, GBP5, GCLC, GLB1L3, GLP1R, GLS2, GPC3, GPR63, GPR68, GPR78, GPX2, GRB14, GRIA4, GRIK2, GRIP2, GRM7, GSDMA, GSDMC, H1-1, H1-5, H2AC25, H3C13, HEPHL1, HES2, HOXC13, HPDL, HRC, HS6ST2, HSPA1A, HSPB7, HTR7, IDO1, IFI44L, IFI6, IFIT2, IFIT3, IFITM10, IGF2, IGFBP6, IGSF10, IGSF21, IL12RB2, IL13RA2, IL17D, IL17RB, IL22RA2, IL5, JAKMIP3, JPH1, JPH2, KCNG3, KCNH1, KCNH8, KCNIP4, KCNJ15, KHK, KLHL13, KLHL4, KLKB1, KLRG2, KNDC1, KRT10, KRT19, KRT74, KRT8, KRTCAP3, LGALS9B, LGALS9C, LINGO2, LMO3, LMOD2, LOC101929805, LOXL4, LRP1B, LTB4R2, LUZP2, MAFB, MAGEA10, MAGEL2, MAOB, MAP10, MB, MCF2, MEST, METRNL, METTL27, MEX3A, MGAT5B, MGST1, MLF1, MLLT11, MMP28, MMP9, MPPED2, MRAP2, MSX2, MT1G, MTARC1, MTMR7, MYB, MYH14, MYH16, MYH3, MYO3A, MYO3B, MYOM3, NALCN, NLGN1, NLGN4X, NPM2, NPSR1, NPY4R, NR2F1, NTRK2, NTS, NYAP1, ODC1, OGDHL, OTX1, PANX2, PAX9, PCDH19, PCDH20, PCDH7, PCLO, PCYT1B, PDE11A, PDZK1IP1, PEX5L, PGAP4, PHACTR3, PIR, PLAAT1, PLAG1, PLCH1, PLCH2, PLEKHG6, PLLP, PLS1, PM20D1, POMC, PON3, POTEE, POTEF, POTEM, POU3F1, PPP2R2C, PRR9, PSAPL1, PSG5, PTGDR, PTH1R, PTPRQ, RAC3, RADX, RAET1E, RAET1G, RAPGEF3, RASSF9, RBM11, RFX8, RNASE7, RND2, RNF128, RNF183, RNF222, RNF223, RNF39, RNFT2, RPL39L, RRAD, RSAD2, RUFY4, RXFP1, RYR3, SALL2, SAMD12, SAMD5, SCARA5, SCML2, SCN2B, SEC14L5, SEPTIN3, SEZ6L2, SFN, SFRP1, SHISAL1, SIGLEC1, SIGLEC12, SLC16A14, SLC16A2, SLC25A21, SLC27A5, SLC28A3, SLC29A2, SLC2A9, SLC31A2, SLC5A12, SLC6A11, SLC6A2, SLC7A2, SLC9A2, SLCO1A2, SMIM22, SMTNL1, SORCS2, SOWAHA, SOX2, SPOCK3, SPTLC3, STEAP4, STK33, SUSD4, SYCP2L, SYT1, SYT14, TENT5B, TFRC, THSD1, THSD7B, TLL2, TMEM178B, TMEM35A, TMEM45A, TMEM63C, TMEM86A, TMEM97, TNNT2, TP53AIP1, TSPAN10, TSPAN7, TTC6, TTLL11, TUBAL3, TYMS, ULBP1, USP2, VEGFC, VGLL3, VSIG8, VWA5B2, WARS1, WDR49, WNK2, WNK3, WNT7A, XDH, XIRP1, ZBTB7C, ZNF239, ZNF385C, ZNF711, ZNF878, ZP1, ZSCAN4
Column: Table3.xlsx-Table_S2E-Differentially_expressed_gene

Genes (226): ABCC5, ABLIM2, ACTN2, ADPRHL1, AFM, ALDH1A1, ALOX15B, AMPD1, ANGPTL4, ANO1, ANXA8, ANXA8L1, APOBEC2, APOBEC3A_B, APOC1, APOC2, APOC3, ATAD2, ATP1B1, C1orf35, C4BPA, C4BPB, C6orf58, CA2, CASP14, CASP4, CASQ1, CASQ2, CAV3, CAVIN4, CCDC117, CCL14, CD9, CDA, CDSN, CES2, CHIT1, CKM, CLC, CLCA2, CLIC3, CLIC6, COL5A1, CPA4, CRABP2, CRNN, CRYBG1, CSRP3, CST3, CST6, CYB5R1, DDX47, DES, DHCR7, DHRS1, DIPK2A, DMKN, DSG2, DUSP14, ECHDC3, EEF1A2, EPCAM, EPPK1, ERAP2, FABP3, FANCD2, FBP2, FCHSD1, FETUB, FHL1, GBP1, GBP4, GBP5, GBP7, GCLC, GINS3, GPD1, GPX2, GSDMA, GSDMC, GSDME, H1-1, HBG1, HEPHL1, HOMER3, HRC, HRG, HSPB7, IDO1, IFFO2, IFI44, IFI44L, IFIT1, IFIT2, IFIT3, IGF2BP3, IL18, IL36A, IL36RN, INHBA, JSRP1, KLHL41, KLK7, KLKB1, KRT1, KRT10, KRT14, KRT16, KRT19, KRT2, KRT6A, KRT6B, KRT6C, KRT75, KRT8, KRT80, KRT84, KRTDAP, LAMA3, LAMB3, LDB3, LIG1, MAD2L1, MB, MCM2, MCM3, MCM4, MCM5, MCM6, MCM7, MGST1, MLIP, MMP1, MMP10, MMP12, MRPL57, MYBPH, MYH1, MYH13, MYH3, MYH7, MYH8, MYL1, MYL3, MYL4, MYOM1, MYOM2, MYOM3, MYOT, MYOZ1, MYOZ2, MYOZ3, NCCRP1, NEB, NT5C3A, NUMA1, OLFML3, PARL, PARP1, PCDHGC5, PCOLCE, PIR, PLCH2, PLG, PLS1, PON1, PON2, PRG3, PRG4, PRTFDC1, PYGL, PYURF, RAB38, RHOD, RIF1, RNASE1, RNASE7, RPL3L, RRAD, RYR1, S100A7, S100A8, S100A9, SACK1A, SDCBP2, SDR9C7, SERPINB4, SERPINB7, SFN, SLC43A3, SLPI, SLURP1, SORCS2, SOX2, SPINK7, SPP2, SPRR2G, SRL, STARD5, STEAP4, STRBP, STRIP2, TCHH, TFRC, TGFBI, TGM3, TK1, TMEM97, TNNC1, TNNI1, TNNI2, TNNT1, TOP2A, TRDN, TRPV4, TTN, TYMS, UGT1A6, UPP1, VKORC1L1, WARS1, XDH, XIRP1, YOD1, ZG16B, ZNF48
Column: Table3.xlsx-Table_S2E-Differentially_expressed_protein

Genes (1560): A1BG, AAMP, ABCA12, ABCA8, ABCB6, ABCC3, ABCC5, ABHD12, ABHD17B, ABHD6, ACE, ACIN1, ACSL1, ACSL3, ACSL4, ACSL5, ACTB, ACTG1, ACTL6A, ACTN1, ACTN4, ADA, ADAM10, ADAM15, ADAM17, ADAM9, ADAP1, ADAP2, ADD1, ADD2, ADD3, ADGRE5, ADH1A, ADH1B, ADH1C, ADH7, ADI1, ADK, ADRM1, AFAP1L2, AFDN, AGPAT2, AGPAT3, AGRN, AGTRAP, AHNAK, AHNAK2, AIFM2, AJUBA, AKAP10, AKAP11, AKAP12, AKT1, AKT2, AKTIP, ALCAM, ALDH3A1, ALDH3B1, ALOX15, ALOX15B, ALPL, AMACR, AMBP, AMOTL1, AMOTL2, ANK1, ANK2, ANK3, ANKRD13A, ANKRD27, ANO1, ANO10, ANO6, ANPEP, ANTXR1, ANXA1, ANXA2, ANXA3, ANXA4, ANXA8, AOC3, AP1M1, AP2A1, AP2A2, AP2B1, AP2M1, AP2S1, APBA3, APBB1IP, APC, APLP2, APOA1, APOB, APOBR, APOE, APP, APPL1, APPL2, AQP1, AQP3, ARAP1, ARAP3, ARF1, ARF4, ARF5, ARF6, ARFGAP2, ARFIP2, ARHGAP10, ARHGAP17, ARHGAP18, ARHGAP21, ARHGAP35, ARHGAP45, ARHGAP5, ARHGEF1, ARHGEF11, ARHGEF18, ARHGEF28, ARHGEF40, ARHGEF5, ARID1B, ARID2, ARL14EP, ARL6, ARL6IP5, ARL8A, ARRB1, ARRB2, ARRDC1, ASAP2, ASPH, ASPSCR1, ATAD3B, ATIC, ATP11A, ATP11B, ATP11C, ATP1A1, ATP1A2, ATP1B1, ATP1B3, ATP2A2, ATP2B1, ATP2B4, ATP2C1, ATP5F1A, ATP5F1B, ATP5PO, ATP6AP2, ATP6V0A1, ATP6V0A2, ATP6V1A, ATP6V1B2, ATP6V1C1, ATP6V1D, ATP6V1G1, ATP6V1H, ATP7A, ATP9A, ATRAID, ATRN, ATXN10, ATXN3, AXL, B2M, B4GALT1, BAG4, BAIAP2, BAIAP2L1, BASP1, BCAM, BCAP31, BCHE, BCR, BICD2, BIN1, BIN2, BLNK, BLVRB, BORCS5, BRAF, BRPF1, BSG, BST1, BST2, BTK, BTN2A1, BTN3A3, C1QBP, C1QTNF5, C2, C2CD2L, C2CD5, C3, C4A, C4B, C4BPA, C4BPB, C9, CA12, CA2, CA9, CACNA2D1, CACNB1, CADM1, CALD1, CALM1, CANT1, CAP1, CAP2, CAPN1, CAPN2, CAPN3, CAPNS1, CAPNS2, CAPS, CARD11, CARD14, CARD9, CARMIL1, CASK, CASP1, CASP4, CAT, CAV1, CAV2, CAV3, CAVIN1, CAVIN2, CAVIN4, CBL, CC2D1A, CCDC124, CCDC25, CCDC88A, CCNY, CD109, CD14, CD151, CD163, CD177, CD2, CD207, CD209, CD2AP, CD34, CD36, CD38, CD4, CD40, CD44, CD46, CD47, CD48, CD53, CD55, CD58, CD59, CD5L, CD63, CD74, CD79A, CD81, CD82, CD8A, CD9, CD93, CD99, CD99L2, CDC42, CDC42BPB, CDC42EP2, CDC42EP4, CDC42EP5, CDC42SE1, CDC50A, CDCP1, CDH1, CDH11, CDH13, CDH3, CDH5, CDIPT, CDK16, CDK5, CDK7, CDSN, CDV3, CEACAM1, CEACAM5, CEACAM8, CELSR1, CEMIP2, CFB, CFP, CGAS, CGN, CHD1L, CHL1, CHMP1A, CHMP1B, CHMP2A, CHMP2B, CHMP3, CHMP4A, CHMP4B, CHMP4C, CHMP5, CHMP6, CHMP7, CHP1, CIB1, CIP2A, CIZ1, CKAP4, CKAP5, CKB, CLASP2, CLCA2, CLCA4, CLCN3, CLDN7, CLIC1, CLIC2, CLIC4, CLIC6, CLINT1, CLNS1A, CLPTM1, CLTA, CLTB, CLTC, CMYA5, CNKSR1, CNNM3, CNNM4, CNOT12, CNOT2, CNP, CNRIP1, CNST, CNTN1, COA6, COBL, COG3, COL17A1, COMMD4, COMT, COPB1, COQ8B, CORO1A, CORO1B, CP, CPD, CPE, CPM, CPNE1, CPNE2, CPNE3, CPNE8, CPPED1, CPTP, CRK, CRLF3, CROCC, CSDE1, CSF1R, CSK, CSNK1D, CSNK1G3, CSNK2A1, CSNK2A2, CSPG4, CST3, CTNNA1, CTNNAL1, CTNNB1, CTNND1, CTSG, CTSL, CTSZ, CTTN, CUL1, CUL3, CXADR, CYB5R1, CYBA, CYBB, CYBRD1, CYLD, CYSTM1, CYTH1, CYTH2, CYTH3, DAAM1, DAB2, DAB2IP, DAG1, DAGLB, DAPP1, DBNL, DCLK1, DCXR, DDOST, DDR1, DDX3X, DDX50, DEF6, DEGS1, DENND4C, DFFA, DGKA, DGKH, DGKZ, DIAPH1, DIP2A, DLG1, DLG3, DLG5, DLGAP4, DMD, DMTN, DNAJB4, DNAJC1, DNAJC13, DNAJC5, DNAJC9, DNM1, DNM2, DOCK1, DOCK2, DOCK4, DOCK5, DOCK8, DOK3, DPP4, DPYSL2, DSC2, DSC3, DSG1, DSG2, DSG3, DSP, DTNA, DTNB, DTNBP1, DUOX1, DUOXA1, DUSP22, DYNC1LI1, DYNC2H1, DYNLL1, DYNLL2, DYSF, ECE1, EEF1A1, EEF2, EEPD1, EFNA1, EFNB1, EFNB2, EFR3A, EGFR, EHBP1, EHD1, EHD2, EHD3, EHD4, EIF2B1, EIF5, ELMO1, ENAH, ENDOU, ENG, ENO1, ENO2, ENO3, ENPEP, ENPP2, ENPP4, ENTPD1, EPB41, EPB41L1, EPB41L2, EPB41L3, EPB41L5, EPB42, EPCAM, EPHA1, EPHA2, EPHA4, EPHB2, EPHB3, EPHB4, EPN1, EPN2, EPN3, EPS15, EPS15L1, EPS8, EPS8L1, EPS8L2, ERBB2, ERBIN, ERLIN2, ESYT1, ESYT2, ETV6, EVI2B, EWSR1, EXOC1, EXOC2, EXOC4, EXOC6, EXOC7, EXOC8, EZR, F10, F11, F11R, F12, F2, F3, F5, F9, FABP5, FADD, FAM120A, FAP, FAS, FASN, FAT1, FAT2, FBP2, FCER1G, FCGR1A, FCGR2B, FCGR3A, FCHO2, FCHSD2, FERMT2, FGA, FGB, FGFBP1, FGG, FGR, FHL1, FILIP1, FLAD1, FLCN, FLNA, FLNB, FLNC, FLOT1, FLOT2, FLRT2, FLT1, FMNL1, FMNL3, FN1, FNBP1, FNBP1L, FNTA, FOLR2, FRMD6, FRMD8, FTO, FXYD3, FYB1, FYN, FZD6, GAA, GAP43, GAPDH, GAPVD1, GAS7, GBP1, GBP4, GCA, GDE1, GGT1, GGT5, GJA1, GJB2, GLDC, GLG1, GLO1, GLUL, GMIP, GNA11, GNA13, GNA15, GNAI1, GNAI2, GNAI3, GNAO1, GNAQ, GNB1, GNB2, GNG10, GNG11, GNG12, GNG2, GNG5, GOLGA4, GOLM1, GOLPH3, GOPC, GOT2, GP1BA, GPC1, GPC4, GPC6, GPD1L, GPHN, GPNMB, GPR107, GPRC5A, GPSM3, GRAP, GRAP2, GRB10, GRB2, GRB7, GRK2, GRK6, GRN, GSDMA, GSDMC, GSDMD, GSDME, GSK3B, GSN, GYPC, HAUS7, HCFC2, HCK, HCLS1, HDAC3, HDLBP, HEPHL1, HERC2, HINT1, HIP1R, HK2, HM13, HMOX2, HNRNPF, HOMER1, HOMER2, HOMER3, HRG, HSD17B10, HSD17B8, HSP90AA1, HSP90AB1, HSPA13, HSPA2, HSPA5, HSPA8, HSPD1, HSPG2, HTRA1, HVCN1, ICAM1, ICAM2, ICAM3, IFIT5, IFITM1, IFITM3, IFNGR1, IGF1R, IGF2R, IGSF8, IL16, IL1RAP, IL1RN, IL36G, ILK, INPP4A, INPP5A, INPP5B, INPP5D, INPP5K, INSR, IQGAP1, IQGAP2, IRAK1, IRAK3, IRAK4, IRS1, IRS2, ITCH, ITFG1, ITGA1, ITGA2, ITGA2B, ITGA3, ITGA4, ITGA5, ITGA6, ITGA7, ITGAL, ITGAM, ITGAV, ITGAX, ITGB1, ITGB2, ITGB3, ITGB4, ITGB5, ITGB6, ITGB8, ITIH4, ITM2B, ITPR2, ITPR3, ITPRID2, ITPRIP, ITSN1, ITSN2, JAG1, JAM3, JMJD6, JPH1, JPH2, JPT2, JTB, JUP, KANK1, KATNB1, KCMF1, KCNAB2, KIAA0319L, KIF21A, KIRREL1, KLC2, KLHL41, KLKB1, KNG1, KNTC1, KRAS, KRIT1, KRT19, KTN1, L1CAM, LAMP1, LAMP2, LAMP3, LAMTOR1, LAMTOR2, LAMTOR3, LANCL1, LANCL2, LCK, LCP1, LDLR, LDLRAP1, LGALS3, LILRB1, LILRB2, LILRB3, LIMA1, LIMD1, LIMD2, LIMS1, LIMS2, LIN7C, LLGL1, LLGL2, LMAN2, LMBRD1, LNPEP, LPCAT1, LPCAT2, LPP, LPXN, LRBA, LRP1, LRP10, LRPAP1, LRRC15, LRRC8A, LRRC8C, LRRC8D, LRRC8E, LRRFIP1, LRRK2, LSP1, LSR, LTF, LY6D, LYN, LYPD3, LYPLA1, LYVE1, LZTS2, M6PR, MACF1, MADD, MAEA, MAGED1, MAGT1, MANBA, MAP1B, MAP2K1, MAP3K7, MAP4K5, MAPK1, MAPK3, MAPK9, MAPKAP1, MAPT, MARCKS, MARCKSL1, MARK1, MARK2, MARK3, MBLAC2, MBP, MCAM, MCC, MELTF, MESD, MET, METAP2, MGLL, MGST1, MGST2, MIB1, MIB2, MICAL1, MICAL3, MICALL2, MIEN1, MIF, MISP, MLEC, MLKL, MME, MMGT1, MMP14, MMP2, MORF4L2, MOSPD2, MPHOSPH8, MPP1, MPP7, MPZ, MPZL1, MRC1, MRPL42, MRPL44, MRPL58, MSMO1, MSN, MSR1, MSRA, MTFR1, MTM1, MTMR1, MTUS1, MUC1, MUC16, MUC4, MUC5B, MUC7, MYADM, MYCBP2, MYD88, MYH9, MYLK, MYO10, MYO1B, MYO1C, MYO1G, MYO6, MYOF, MYOT, MYPN, NAA35, NAE1, NAPA, NBEAL2, NCAM1, NCEH1, NCF1, NCK1, NCKAP1L, NCS1, NCSTN, NDC1, NDRG1, NDUFC2, NECTIN1, NECTIN2, NECTIN4, NEDD4, NELFE, NEO1, NEU1, NEXN, NF1, NF2, NFX1, NGFR, NID2, NISCH, NLN, NLRX1, NMT1, NMT2, NOS3, NOSTRIN, NOTCH2, NOTCH3, NPC1, NRAS, NRP1, NRP2, NSF, NT5E, NUBP1, NUBPL, NUCB2, NUDT1, NUMB, NUP35, OAS3, OBSCN, OCRL, OGT, OLFM4, ORMDL3, OSBPL3, OSBPL6, OSGEP, P2RX4, PACSIN2, PACSIN3, PAFAH1B2, PAG1, PAK1, PAK2, PALLD, PALM, PALM2AKAP2, PAM, PANX1, PARD3, PARD6G, PARK7, PARP14, PARVA, PARVB, PARVG, PATJ, PAWR, PCDH1, PCDHGC3, PCDHGC5, PCYOX1, PCYT1A, PDAP1, PDCD10, PDE4D, PDGFRB, PDIA6, PDPK1, PDS5A, PECAM1, PGRMC1, PHACTR2, PHB2, PHKA1, PHKA2, PHKB, PHLDA3, PHLDB1, PHLDB2, PHPT1, PI4K2A, PI4K2B, PI4KA, PICALM, PIEZO1, PIGR, PIGU, PIK3AP1, PIK3C2A, PIK3C2B, PIK3CA, PIK3CB, PIK3CD, PIK3CG, PIK3R1, PIP4K2A, PIP4K2B, PIP4K2C, PIP4P1, PIP5K1A, PJA2, PKN2, PKP1, PKP2, PKP3, PKP4, PLA2G2A, PLAU, PLAUR, PLCB2, PLCD1, PLCD3, PLCG1, PLCG2, PLCH2, PLD1, PLD2, PLEC, PLEK, PLEK2, PLEKHA1, PLEKHA2, PLG, PLGRKT, PLIN2, PLIN4, PLP2, PLPP3, PLS1, PLS3, PLSCR1, PLSCR3, PLXNA1, PLXNA2, PLXNB1, PLXNB2, PLXNC1, PLXND1, PNISR, PNN, PODXL, POLDIP2, PON2, PPFIBP1, PPIL2, PPIP5K1, PPL, PPM1A, PPP1CA, PPP1R12A, PPP1R13B, PPP1R9B, PPP2CA, PPP2R5A, PPP3CA, PPP3CB, PPP4C, PPP5C, PPP6R3, PRAM1, PRC1, PRCP, PRDX3, PREX1, PRKACA, PRKACB, PRKAR1B, PRKAR2A, PRKAR2B, PRKCA, PRKCB, PRKCD, PRKCH, PRKCI, PRKCQ, PRKCZ, PRKD2, PRKG1, PRNP, PROCR, PROM2, PROS1, PRPH, PRRC2A, PRSS27, PRSS8, PRTN3, PRX, PSAP, PSEN1, PSMD10, PSTPIP1, PSTPIP2, PTCD3, PTEN, PTK2, PTK6, PTK7, PTN, PTP4A2, PTPN13, PTPN2, PTPN3, PTPRA, PTPRC, PTPRE, PTPRF, PTPRG, PTPRJ, PTPRK, PTPRS, PTPRZ1, PVR, PXK, PXN, QRICH1, QSOX2, RAB10, RAB12, RAB13, RAB14, RAB18, RAB22A, RAB23, RAB24, RAB25, RAB27B, RAB29, RAB2B, RAB31, RAB35, RAB38, RAB3D, RAB3GAP2, RAB4A, RAB4B, RAB5A, RAB5B, RAB5C, RAB6A, RAB7A, RAB8A, RAB8B, RAB9A, RABAC1, RABGGTA, RABGGTB, RAC1, RAC2, RAF1, RALA, RALB, RALBP1, RALGAPA2, RALGPS2, RANBP9, RANGRF, RAP1A, RAP1B, RAP2B, RAP2C, RAPGEF1, RAPGEF2, RAPGEF6, RAPH1, RASA1, RASA4, RASGRP2, RASSF2, RBSN, RCC2, RDX, RECK, RELL1, REPS1, RER1, RFFL, RFTN1, RGS10, RGS14, RGS19, RGS3, RHBDF2, RHCG, RHEB, RHOA, RHOB, RHOC, RHOD, RHOG, RIC8A, RIF1, RILPL1, RIN1, RIPK1, RND3, RNF114, RNF5, RNH1, RNPEP, ROBO1, ROCK1, ROCK2, RP2, RPS27A, RPS3, RPSA, RRAD, RRAS, RRAS2, RRP12, RRP8, RTL8C, RTN3, RTN4, RYR1, S100A12, S100A13, S100A16, S100A6, S100A8, S100A9, SAMHD1, SCAMP1, SCARB2, SCFD1, SCRIB, SDC1, SDC4, SDCBP, SDCBP2, SDE2, SDF4, SDHB, SELENOK, SELENOS, SELL, SELP, SEMA4D, SEPHS1, SERINC1, SERINC3, SERPINB10, SERPINB2, SERPINB3, SERPINB4, SERPINB6, SERPINC1, SERPINE1, SFRP1, SGCB, SGCD, SGCG, SGPP1, SH2B1, SH3BGRL, SH3D19, SH3KBP1, SHANK3, SHC1, SHROOM2, SIDT2, SIGLEC1, SIGLEC14, SIPA1, SIPA1L1, SIPA1L3, SIRPA, SIRT2, SKAP2, SLC12A2, SLC12A4, SLC12A6, SLC12A7, SLC12A9, SLC15A4, SLC16A1, SLC16A3, SLC1A4, SLC1A5, SLC20A2, SLC25A11, SLC25A13, SLC25A3, SLC25A4, SLC25A5, SLC26A2, SLC27A1, SLC27A2, SLC27A4, SLC2A1, SLC2A3, SLC30A1, SLC30A5, SLC33A1, SLC38A1, SLC38A2, SLC39A11, SLC39A14, SLC3A2, SLC43A2, SLC44A1, SLC44A2, SLC4A1, SLC4A1AP, SLC4A2, SLC4A7, SLC67A1, SLC7A1, SLC7A5, SLC7A8, SLC9A1, SLC9A6, SLC9A9, SLCO2A1, SLMAP, SMAD3, SMAP1, SMPD1, SMPDL3B, SNAP23, SNAP29, SNAP47, SNCA, SNF8, SNTB2, SNUPN, SNX15, SNX18, SNX33, SNX4, SNX9, SORBS1, SORBS2, SORL1, SORT1, SOS1, SOS2, SPARC, SPART, SPG11, SPINT1, SPINT2, SPN, SPPL2A, SPTA1, SPTAN1, SPTB, SPTBN1, SPTBN2, SRA1, SRC, SRGAP2, SRPK1, SSH1, ST14, STAB1, STAMBP, STAP2, STAT2, STAT3, STAU1, STBD1, STEAP3, STEAP4, STIM1, STIM2, STK10, STK17A, STK17B, STOM, STOML2, STRN3, STX11, STX17, STX3, STX4, STX6, STX7, STX8, STXBP1, STXBP2, STXBP3, STXBP5, SUCLG2, SULF1, SULF2, SUMO1, SURF2, SURF4, SUSD2, SVIL, SWAP70, SYK, SYMPK, SYNGR1, SYNJ2, SYNPO, SYPL1, SYTL1, SYTL4, TAB2, TACC2, TAOK3, TAPBPL, TAX1BP3, TBC1D10A, TBC1D10B, TBC1D10C, TBC1D2, TBC1D24, TCAF1, TCAF2, TCHP, TCIRG1, TDP1, TENM2, TENT4B, TES, TF, TFRC, TGFB1, TGFB3, TGFBI, TGM1, TGM2, TGOLN2, THBD, THEM4, THY1, TIAM1, TJAP1, TJP1, TJP2, TJP3, TLN1, TLN2, TLR2, TLR3, TM9SF2, TMBIM6, TMED1, TMED10, TMEM11, TMEM119, TMEM120A, TMEM126A, TMEM132A, TMEM147, TMEM43, TMEM63A, TMEM63B, TMEM65, TMEM97, TMPRSS11A, TMPRSS11B, TMPRSS11D, TMPRSS11E, TMPRSS4, TMX3, TNFSF10, TNS2, TOM1, TOPBP1, TPBG, TRADD, TRAF3IP3, TRAF6, TRAF7, TRDN, TRIM16, TRIM4, TRIP6, TRPM4, TRPV2, TRPV4, TSC1, TSG101, TSPAN1, TSPAN13, TSPAN14, TTC17, TTC7A, TTC7B, TTLL12, TTYH3, TUBA1A, UAP1, UBA52, UBAC1, UBAP1, UBE2B, UBE2C, UBQLN1, UBQLN2, UBR4, ULBP2, UNC13B, USP14, USP4, USP6NL, UTP20, UTRN, VAMP3, VAMP7, VAMP8, VANGL1, VAPA, VAPB, VASN, VASP, VAV1, VAV2, VCAM1, VCL, VDAC1, VEZT, VIM, VLDLR, VMP1, VNN2, VPS28, VPS35L, VPS37B, VPS4A, VPS4B, VSIR, WARS2, WAS, WASHC2A, WASHC2C, WASL, WDFY3, WDR1, WDR13, WDR6, WLS, WNT5A, WWTR1, XPC, XPO6, XPR1, XRCC5, XRN1, YBX1, YES1, YIPF3, YIPF4, YKT6, YRDC, YTHDC1, YWHAH, ZAP70, ZDHHC20, ZDHHC5, ZGPAT, ZNRF2, ZYX
Column: Table5.xlsx-Table_S5-Differential_expression_of_cell_membrane_proteins_between_laryngeal_carcinoma_with_lymphatic_metastasis_and_without_metastasis

Paper: PMC12328148
